Paper: PMC10749459
Source: Rummagene, which extracts columns of genes from supplementary tables. Genes are given as human symbols even where the study used another organism, and not in the table's order.

Column: Table_1.xlsx-Table_1-Unnamed_1
Caption: 7–15. A final collection of 1217 PCD-related genes was included in the analysis ( **Table S1**)  Click here for additional data file
Genes (568): NFE2L2, DAPK1, BCL2, TRAF2, P2RX4, SORT1, RTL10, PDCD5, FXN, URI1, SKIL, SOD1, PTTG1IP, MKNK2, BCL2A1, RIPK1, TRAP1, YWHAE, BCL2L11, AGTR2, TRIB3, TRIM39, GSK3A, LTBR, PML, RB1CC1, ATF4, TP53, LY96, CRH, CIDEB, PLEKHF1, ELL3, PLAGL2, PPIA, EYA2, SYVN1, ACVR1B, PPARD, DNAJC10, SCRT2, APPL1, ATM, BCL2L1, THBS1, PPP2R1B, CRADD, SFN, USP28, RFFL, HIF1A, RPS6KB1, TNF, RPS3, MARCHF7, MOAP1, RACK1, CUL5, TICAM1, NUPR1, IGF1, MIF, IVNS1ABP, PTH, YBX3, PLAUR, FBH1, TNFRSF10A, JUN, MUC1, NR4A2, TPD52L1, FBXW7, FGB, DAPK2, GRINA, CTTN, PIK3R1, TOPORS, GZMB, HYAL2, EYA4, TYROBP, INHBA, PEA15, YWHAH, TNFRSF10C, PAK5, CUL1, GFRAL, KDM1A, BOK, DDIT4, DIDO1, PDCD6, JAK2, MSH6, CD38, ACAA2, PTEN, PSME3, DEDD, ZDHHC3, INCA1, UBQLN1, VNN1, JMY, IKBKE, ICAM1, BCL2L10, NCK1, ENO1, NANOS3, IFI27L1, TMEM102, PPP3R1, ANXA6, TNFRSF1B, CASP9, BCL10, COA8, NCK2, PPM1F, PAK2, GABARAP, BBC3, BNIP3, COL2A1, ERN1, EYA3, YWHAB, ZNF385A, HINT1, ERBB3, TMBIM1, CHEK2, NME5, DAP, ZNF622, RPL26, E2F1, ING2, MAPK8, ITPRIP, BDNF, CD3E, HTT, BCL3, UNC5B, PRODH, TRAF7, TRADD, TLR3, BAK1, DEPTOR, TFDP2, BECN1, PARK7, SCG2, CX3CR1, NACC2, TPT1, IL20RA, NBN, ATP2A3, BAG5, POLB, CCK, BLOC1S2, PINK1, AEN, GPER1, BAG6, CD27, FASTK, FZD9, RPL11, BCAP31, CD70, MAPK8IP1, ZNF385B, CFLAR, MADD, EP300, AKT1, DDX47, GHITM, ACKR3, NKX3-1, MFF, PF4, FGG, AGT, BRCA2, APAF1, TRAF1, ADORA1, TNFRSF1A, CREB3L1, IFI6, MAGEA3, TP73, GSKIP, HRAS, LCK, FGA, FSTL1, IL19, SRPX, RNF34, NMT1, SIAH2, ITM2C, FAIM, FASLG, MLH1, INS, CDKN2D, ATP2A1, MAZ, CD28, PTGIS, TNFRSF25, TM2D1, ATF3, CASP8AP2, CYP1B1, LGALS12, TNFAIP3, IFNB1, G0S2, SGPL1, LGALS3, PERP, TMC8, PELI3, PPP1R13B, DDX5, MSX1, CYLD, KRT8, NLE1, ERN2, DBH, STK11, ZNF205, RNF186, PPP1CA, MCL1, TAF9, AIFM1, FIGNL1, PDPK1, PRKDC, FHIT, MYBBP1A, DNAJA1, PTPN2, PDCD10, SSTR3, GGCT, SLC25A5, CD74, ATP5IF1, NOS3, P2RX7, UMOD, PSMD10, STK24, TIMM50, SNAI1, PIH1D1, PDIA3, TNFSF12, BRCA1, PPIF, SELENOS, CRIP1, BRSK2, BCL2L14, YWHAG, ARL6IP5, HIP1, BAD, MAP2K5, P4HB, ITGAV, TGFB2, PHLDA3, ZMYND11, CASP10, TFPT, IL4, GCLM, TNFRSF10B, HRK, DAXX, LRRK2, MLLT11, CREB3, HIP1R, CTH, SHH, IFNG, CASP12, MPV17L, ITGA6, HERPUD1, TMEM14A, SH3RF1, SFRP2, RHOT1, STX4, PIAS4, CHAC1, HDAC1, DDIT3, CASP2, FAM162A, NOC2L, BCLAF1, TRIM32, CASP5, NFATC4, FAIM2, DAP3, BMP5, HMOX1, NGFR, CIB1, PRELID1, SCN2A, EYA1, PSEN1, MAP3K5, ERP29, CLU, CD24, CTNNA1, VDAC2, ARMC10, TMEM109, PIDD1, OPA1, BAX, AVP, ITGAM, RPS27L, BMF, HIPK1, TCF7L2, RNF183, DDIAS, TRIAP1, PDK1, GNAI2, EPO, PAWR, CHCHD10, PRKCA, CD5, IL33, STK4, PLSCR3, GSTP1, SFPQ, ACVR1, BIRC6, NHERF1, PRKCD, TIMP3, MELK, KITLG, BIK, ASAH2, STK25, POU4F1, UACA, STYXL1, BMPR1B, DCC, DNM1L, SENP1, CCAR2, HIC1, BID, EPHA2, ABL1, STK3, PRDX2, FNIP2, SP100, TGFB1, TLR4, CSF2, SFRP1, HMGB2, QARS1, RBCK1, WDR35, SELENOK, MAEL, PARP1, MMP9, GDNF, BTK, IFI27L2, UBE4B, RET, ARHGEF2, BCL2L12, SIVA1, RAF1, MAPK7, MNT, AATF, FADD, NOG, DAB2IP, TNFRSF12A, PTPN1, ERCC6, CTSC, CX3CL1, GSK3B, UBB, DEDD2, HSPA1B, CUL3, PARP2, PCGF2, GSDME, TERT, TNFSF10, TMEM161A, E2F2, NOX1, NOL3, TP53BP2, HNRNPK, PPP1R15A, CAAP1, SLC35F6, PDX1, DDX3X, CSNK2A2, WWOX, CASP3, SNW1, KRT18, CDKN1A, IL1A, GNAI3, CD44, IFI27, PDK2, S100A8, UBE2K, IFI16, DPF2, STRADB, HIPK2, PYCARD, HGF, S100A9, ING5, PMAIP1, SEPTIN4, RRP8, DIABLO, HSPB1, BNIP3L, CASP8, ITPR1, DELE1, MAPK9, FGFR1, RTKN2, CDIP1, ERO1A, RB1, YWHAQ, CXCL12, SOD2, FAF1, YAP1, FAS, SHISA5, BCL2L2, SMAD3, TAF9B, CASP1, EIF2AK3, SIRT1, DAPL1, GPX1, TGFBR1, NGF, PRKRA, HYOU1, MAPK8IP2, SERPINE1, SRC, GATA4, WNT4, ZSWIM2, NONO, CD14, PPP3CC, SERINC3, CUL2, RPS7, TP63, RHOT2, DAPK3, TFDP1, HTRA2, CSNK2A1, IL2, CEBPB, EDA2R, BDKRB2, MUL1, FGF10, RNF41, CAV1, FEM1B, YWHAZ, IL1B, ZC3HC1, TMBIM6, TICAM2, PRKN, PHIP, PTPMT1, DYRK2, TXNDC12, NDUFA13, IL12A, BMP4, IL6R, GATA1, CUL4A, CASP4, POU4F2, SST, TMEM117, HSPA1A, FGFR3, BAG3, USP47, SNAI2, SGMS1, AR, NDUFS3, SGPP1, FYN, INHBB, MDM2, ARRB2, SIAH1, RIPK3, XBP1, MSH2, RELA, IL7, PTPRC, FIS1

Column: Table_1.xlsx-Table_1-Unnamed_2
Caption: 7–15. A final collection of 1217 PCD-related genes was included in the analysis ( **Table S1**)  Click here for additional data file
Genes (51): IL18, IRF1, CHMP4C, CASP4, GSDMC, TNF, TIRAP, CHMP7, IL6, NLRP1, PYCARD, PJVK, NLRP3, NLRC4, NLRP7, GSDMD, NOD2, TP53, CHMP4B, BAK1, GSDMA, CASP5, NLRP2, GZMB, CASP6, PRKACA, ELANE, PLCG1, TP63, CYCS, CASP3, CHMP4A, CHMP6, HMGB1, CHMP3, IRF2, IL1B, SCAF11, CHMP2B, BAX, CASP1, GSDMB, NOD1, IL1A, CASP8, GSDME, NLRP6, GPX4, CASP9, CHMP2A, AIM2

Column: Table_1.xlsx-Table_1-Unnamed_3
Caption: 7–15. A final collection of 1217 PCD-related genes was included in the analysis ( **Table S1**)  Click here for additional data file
Genes (365): TRIM65, PJVK, PRKAA1, TRIM27, IL10, TRIM13, HTR2B, FYCO1, PRKD1, MTMR8, HSPA8, WASHC1, LAMTOR5, RNF152, SYNPO2, STAT3, PAFAH1B2, TMEM59, STK11, HSPB8, TRIM5, RNF41, ATG101, HSP90AA1, RALB, GFAP, DEPDC5, PRKACA, EXOC7, FOXO1, CDC37, BAD, SNCA, USP10, EXOC4, CPTP, GPR137, SESN1, ADRA1A, RASIP1, EXOC1, PRKAG2, DAP, ATP6V0E1, AMBRA1, OPTN, DEPP1, IFI16, USP33, TRIM8, TEX264, ABL1, TICAM1, PIK3C2A, SQSTM1, EEF1A1, GSK3A, TREM2, MAPT, FOXK2, PIK3CA, NPC1, DAPK2, HERC1, PSAP, LEP, ATP6V0D2, LZTS1, DDIT3, UVRAG, SIRT2, MAPK15, ATG5, DHRSX, ATG7, PHB2, HAX1, KAT5, TP53INP2, EEF1A2, UBQLN2, ORMDL3, BNIP3L, ATP6V1E1, TBC1D25, ZC3H12A, DAPK3, SREBF2, KEAP1, FTL, FEZ1, ATP6V1C2, SNX6, LAMTOR4, PIK3C3, MLST8, KAT8, KDR, TMEM39B, PLEKHF1, TSC2, WDR41, SPTLC2, ATP6V0A2, CTSA, TMEM150C, SMG1, EIF4G1, NPRL2, GNAI3, LAMTOR3, SH3GLB1, TRIM22, OSBPL7, DNM1L, ULK1, TIGAR, BECN1, WDR6, GATA4, ATP6V1C1, VPS13C, SEC22B, AUP1, DCN, LAMTOR2, ATP6V1G2, MTCL2, SESN2, STBD1, RAB8A, UCHL1, LGALS8, SIRT1, KIF25, TBK1, FOXK1, ZMPSTE24, GSK3B, VPS26B, RETREG1, ATP6V1A, STING1, SNX32, NEDD4, RRAGA, PRKN, GPR137B, RAB3GAP2, CDK5R1, SLC38A9, NCOA4, TMEM39A, ATP6V1H, POLDIP2, CLU, IFNG, ATP6V1B1, TSC1, RAB39B, MEFV, SNX5, STUB1, PIM2, RAB7A, MFSD8, FEZ2, RPTOR, ROCK1, ATG2B, FLCN, FZD5, VPS35, HGF, VDAC1, TPCN1, SUPT5H, WDR81, EPM2A, LAMP1, GPSM1, WDFY3, CAPN1, MAP1LC3B, RAB3GAP1, TMEM150A, MAP1LC3A, TLK2, FBXW7, CTTN, ATP6V0B, ITPR1, PHF23, BNIP3, SMCR8, PIP4K2C, SPTLC1, MAP3K7, HIF1A, USP13, ATP6V1E2, DDRGK1, RUBCN, PIK3CB, ATP6V1G1, PYCARD, ATM, ELAPOR1, CAPNS1, MTCL3, ERCC4, MCL1, TP53INP1, WAC, ATP6V0E2, KLHL3, NRBP2, HTT, PRKAA2, TRIM34, RB1CC1, TRIM68, BCL2, MAPK8, PLK2, EIF4G2, CASP3, GOLGA2, KDM4A, NLRP6, RNF5, MTM1, PARK7, ABL2, IL4, LAMP3, ATG2A, RMC1, IRGM, PIP4K2A, DRAM2, RUFY4, LARP1, QSOX1, VPS13D, TRIM21, HUWE1, TPCN2, AKT1, PLK3, ATP13A2, ACER2, NOD1, RETREG3, LAMTOR1, ZKSCAN3, PTPN22, CHMP4B, MTOR, HSPB1, BCL2L11, TAB3, RIPK2, LACRT, CISD2, DRAM1, HDAC6, TBC1D14, FBXL2, TRIM38, RHEB, ATP6V0D1, ATG14, VPS26A, TRIML2, SCFD1, SCOC, GAPDH, MID2, UFL1, DAPL1, CSNK2A2, C9orf72, ATP6V1B2, USP30, IL10RA, NOD2, UFC1, TRIML1, TMEM150B, HMGB1, TRIM14, WDR24, TFEB, EIF2AK4, UBQLN1, HTRA2, IKBKG, ERN1, CASP1, LEPR, MT3, FTH1, TAB2, ATP6V1D, MTDH, TSPO, HMOX1, SNRNP70, GBA1, ADRB2, BOK, PIP4K2B, TRIM6, SESN3, BAG3, UFM1, MTMR4, WIPI2, MTMR3, ATG13, PRKAG3, TP53, PIK3R2, ATF6, TOMM7, USP36, CDK5, UBA5, BMF, DAPK1, ATP6V0C, RRAGB, CLN3, KLHL22, MAP1LC3C, PRKAB1, FOXO3, UBQLN4, ATP6V0A1, NUPR1, EP300, LRRK2, PRKAB2, TRIB3, MTMR9, MFN2, FBXO7, RRAGC, SVIP, LRSAM1, CLEC16A, MET, EXOC8, SREBF1, PINK1, SH3BP4, CAMKK2, CHMP4A, MTCL1, RRAGD, LAMP2, PRKAG1, MAPK3, CALCOCO2

Column: Table_1.xlsx-Table_1-Unnamed_4
Caption: 7–15. A final collection of 1217 PCD-related genes was included in the analysis ( **Table S1**)  Click here for additional data file
Genes (219): LAMP1, LAPTM5, PTGDR, CLTA, AP4S1, AP1B1, PLEKHM1, AP1S2, PIP4K2A, FES, SUMF1, ZFYVE16, MAP6, NPC1, CD300A, GLA, AP1M2, MAP1LC3A, LGMN, SPHK2, AP3B2, PSAPL1, TSLIG3A, HSPA8, PIK3CG, GM2A, ATP6V0A1, LRRK2, PPT2, NAGPA, CTSH, ATP6V0D2, GATA2, AP3B1, CTSK, LYN, GCC2, CTSD, ACP2, AP3M2, CD164, SLC11A1, ATP6V0A2, SLC17A5, LGALS9, AGA, AP3S2, MRGPRX2, KIT, PLA2G15, STXBP1, NAPSA, SMPD1, TCIRG1, FER, FTL, ATP10B, BLOC1S2, PLEKHM2, CTSL, HEXB, AP1M1, IDS, HEXA, FLCN, MT3, AP4B1, VAMP8, ACP5, CHGA, SORL1, AP3D1, RUBCNL, BORCS5, GLB1, ATP6V0D1, FUCA1, ENTPD4, HYAL1, HGS, KXD1, HGSNAT, NPC2, HPS6, LAT, SORT1, DNASE2, PIK3C3, CTSF, GGA2, ASAH1, NAGLU, TFEB, HMOX1, VAMP7, CTSA, SNAPIN, MFSD8, HDAC6, CLTCL1, PLA2G3, NCOA4, LAMP2, GGA3, RAB7A, PPT1, BTK, MYH9, GNPTG, FTH1, SPAG9, NEDD4, PSAP, LAPTM4A, CBL, NR4A3, KIF1B, FERRY3, ATP6V0C, SNX16, AP4E1, VPS4A, DNASE2B, NEU1, ATP6AP1, CLNK, SNX4, IL4, TMEM106B, CLU, SQSTM1, CTSS, CD68, PTGDS, STXBP2, LAMTOR1, MAN2B1, AP1S1, ATP6V0A4, VPS33B, PIP4K2B, CTSG, ABCB9, BLOC1S1, FGR, GUSB, CPLX2, IGF2R, CTSE, CTNS, CTSW, IL4R, GALNS, M6PR, ARF1, S100A13, VPS33A, PIP4P1, SYK, PDPK1, AP3S1, DEF8, MILR1, GAB2, RAB3A, NAGA, AP1G1, ARSG, FOXF1, ARSB, CTSZ, ADGRE2, CD84, PIK3CD, GNPTAB, SLC11A2, TPP1, LAMP3, IDUA, LAT2, SNAP23, IL13RA2, NDEL1, MCOLN1, CLN3, SGSH, RAB34, GAA, CTSO, ATP13A2, AP3M1, AP4M1, BLK, LAPTM4B, ARSA, GGA1, UNC13D, GBA1, SCARB2, AP1S3, LIPA, ATP6V0B, ABCA2, ARL8B, CLTB, CTSC, MANBA, CD63, CLN5, CTSB, IL13, CTSV, GALC, ATP6V1H, GNS, SYTL4, RAC2, CLTC, BORCS6

Column: Table_1.xlsx-Table_1-Unnamed_5
Caption: 7–15. A final collection of 1217 PCD-related genes was included in the analysis ( **Table S1**)  Click here for additional data file
Genes (94): CYLD, FTH1, FTL, PLA2G4A, TNFAIP3, TYK2, TNFRSF10B, STAT1, IL33, STAT6, RIPK3, PPID, SPATA2, TRAF5, TNFRSF1A, ALOX15, FASLG, MAPK8, PYCARD, ZBP1, CAPN2, XIAP, JAK1, PARP1, FAF1, TRADD, CHMP2B, TLR3, JAK2, SHARPIN, TNFRSF10A, RIPK1, JAK3, TLR4, STAT5A, VDAC3, FADD, DNM1L, STAT2, VPS4A, STAT5B, CFLAR, IRF9, BAX, CASP8, MLKL, TRPM7, CHMP4B, IFNG, BIRC2, CHMP5, FAS, GLUD1, PPIA, HSP90AA1, CYBB, BID, IFNAR2, CAPN1, IFNB1, SQSTM1, NLRP3, CHMP1A, AIFM1, IL1A, HMGB1, TRAF2, CHMP4C, SMPD1, STAT3, IFNGR2, VDAC1, CASP1, BIRC3, TICAM1, CHMP2A, IFNAR1, CHMP6, GLUD2, CAMK2B, EIF2AK2, RBCK1, CHMP4A, BCL2, PGAM5, VDAC2, CHMP7, USP21, TNF, RNF31, IFNGR1, IL1B, STAT4, TNFSF10

Column: Table_1.xlsx-Table_1-Unnamed_6
Caption: 7–15. A final collection of 1217 PCD-related genes was included in the analysis ( **Table S1**)  Click here for additional data file
Genes (87): SLC40A1, TFRC, MAP1LC3A, SLC11A2, CD44, ACSL5, CYBB, ATG7, VDAC2, BACH1, ACSL4, AKR1C1, AIFM2, FDFT1, ALOX5, AKR1C2, NFS1, GOT1, TF, MAP1LC3B, VDAC3, PGD, GCLC, FTH1, PHKG2, AKR1C3, OTUB1, SLC39A14, CRYAB, GLS2, HSBP1, SLC3A2, ACSF2, GPX4, HMGCR, KEAP1, SLC1A5, MAP1LC3C, PCBP1, NOX1, CHAC1, CBS, HSPB1, ACSL6, SAT1, PCBP2, SAT2, NQO1, ALOX12, NFE2L2, LPCAT3, HMOX1, PROM2, CISD1, ZEB1, ALOX15, FADS2, ACSL1, MT1G, RPL8, FTL, PTGS2, ATP5MC3, CARS1, EMC2, SLC7A11, STEAP3, ACACA, SLC39A8, IREB2, ACO1, FTMT, TP53, CS, GSS, ACSL3, FANCD2, PRNP, GCLM, DPP4, SQLE, ATG5, ABCC1, NCOA4, G6PD, CP, PEBP1

Column: Table_1.xlsx-Table_1-Unnamed_7
Caption: 7–15. A final collection of 1217 PCD-related genes was included in the analysis ( **Table S1**)  Click here for additional data file
Genes (14): ATP7B, FDX1, LIAS, DLAT, PDHB, DLD, LIPT1, ATP7A, CDKN2A, SLC31A1, GLS, MTF1, GCSH, PDHA1

Column: Table_1.xlsx-Table_1-Unnamed_8
Caption: 7–15. A final collection of 1217 PCD-related genes was included in the analysis ( **Table S1**)  Click here for additional data file
Genes (12): ATG7, ATG5, RNF146, RHOA, CYBB, RUBCN, CDC42, CTNNA1, MYH14, CDH1, BECN1, UVRAG

Column: Table_1.xlsx-Table_1-Unnamed_9
Caption: 7–15. A final collection of 1217 PCD-related genes was included in the analysis ( **Table S1**)  Click here for additional data file
Genes (6): MIF, ADPRS, HSPA1A, AIFM1, OGG1, RNF146

Column: Table_1.xlsx-Table_1-Unnamed_10
Caption: 7–15. A final collection of 1217 PCD-related genes was included in the analysis ( **Table S1**)  Click here for additional data file
Genes (7): PADI4, ELANE, MIA, MPO, MMP1, SLC8A1, CAMP

Column: Table_1.xlsx-Table_1-Unnamed_11
Caption: 7–15. A final collection of 1217 PCD-related genes was included in the analysis ( **Table S1**)  Click here for additional data file
Genes (6): NFKB1, IKBKG, CA9, CHUK, RELA, IKBKB

Column: Table_1.xlsx-Table_1-Unnamed_13; Table_1.xlsx-Table_2-Unnamed_13
Caption: 7–15. A final collection of 1217 PCD-related genes was included in the analysis ( **Table S1**)  Click here for additional data file
Genes (10): NDUFA11, NUBPL, RPN1, SLC7A11, NDUFS1, GYS1, LRPPRC, OXSM, NCKAP1, SLC3A2

Column: Table_1.xlsx-Table_2-Supplementary_Table_1_The_information_of_1217_genes_related_to_PCD
Caption: 7–15. A final collection of 1217 PCD-related genes was included in the analysis ( **Table S1**)  Click here for additional data file
Genes (266): GZMB, TMEM150C, SNCA, ATG2B, CDKN2D, NGFR, TLR4, CCK, AGT, AKR1C2, MAGEA3, ITM2C, BDKRB2, IFNG, SQLE, CYCS, BCL2L2, ACSL6, IL6, PRKD1, ATP2A1, SSTR3, MMP1, IRF1, IL18, RETREG1, TSPO, CTSC, FADS2, DAP3, CYP1B1, MAEL, FOXO1, ACSL1, TLR3, ZSWIM2, DAPK1, TMEM14A, ATP6V0B, HSPB8, GPER1, IFI27, TFRC, DCN, LAMTOR2, FGFR1, AGTR2, INHBB, FGFR3, G0S2, PMAIP1, FEZ1, S100A9, SLC7A11, POU4F1, SST, PDX1, ORMDL3, IFI6, LGALS12, DDIAS, HGF, CA9, FASLG, IL33, CD5, GSDMC, EPO, MTCL3, CXCL12, COL2A1, CAV1, POU4F2, JUN, SRPX, FGA, ATP2A3, ATP6V0D2, SHH, CD24, TRIML1, AVP, HRK, MSH2, FZD9, BCL2L14, ERO1A, PTGIS, TIMP3, AIM2, AIRE, MIF, CX3CR1, ZBP1, IL19, KLHL3, LACRT, ACO1, UFC1, TERT, INHBA, CHAC1, PIK3R1, SYNPO2, YWHAZ, NLRP2, PRKN, PPP2R1B, ZEB1, TP63, MT3, JAK3, MUC1, CSF2, PINK1, MT1G, BCL2L12, CDKN2A, FGG, TMEM161A, MELK, CD38, SCRT2, MAP1LC3C, PIK3R2, E2F1, RIPK2, BCL2, PPP1R15A, LRRK2, ATF3, IFNB1, STAT5B, CHMP4C, BRCA2, FOXK2, STAT5A, IL4, CP, ACSF2, CDK5R1, ENO1, GATA4, ITPR1, STAT1, FANCD2, TFDP1, BNIP3L, MTCL1, GAPDH, TRIB3, AIFM2, ELANE, BOK, IL20RA, S100A8, TNF, TRIML2, UCHL1, ADRB2, LEPR, CASP12, SLC40A1, PRELID1, CAMP, PDCD5, SHARPIN, NOC2L, NR4A2, PARP1, ICAM1, TRIM65, TNFSF12, SFN, ATP6V1C2, STBD1, PPIF, HYOU1, E2F2, KDR, PIM2, MAZ, AKR1C3, UBQLN4, SCG2, GFRAL, TRAF2, ACER2, SERPINE1, FTMT, MAPT, FGB, PTEN, MAPK8IP2, HMGB2, MAPK15, VPS13C, SRC, CHEK2, AR, GFAP, LCK, IGF1, PAK5, CRYAB, SCN2A, CBS, NLRP7, GDNF, TP53BP2, ADRA1A, PJVK, P4HB, PRKDC, DEPP1, DDIT4, MIA, BAK1, CASP5, NANOS3, EYA1, NOD2, RTKN2, TFPT, LEP, MSH6, DPP4, SESN1, FNIP2, CD27, RNF186, BCL2L10, MMP9, LAMP3, MLLT11, PGAM5, ERN2, AKR1C1, ACKR3, IKBKE, IL1A, BRCA1, FYCO1, BAX, BMP4, HTR2B, UNC5B, FGF10, BRSK2, CD3E, CDK5, EDA2R, BMF, TMC8, TNFRSF12A, PPP1CA, VNN1, GGCT, NME5, BCL2A1, PLAUR, CX3CL1, PDK2, RUFY4, TPCN1, PYCARD
